Paper: PMC12071536
Gene lists read by software from the paper's tables and supplementary files (Rummagene). Names were converted to human gene symbols, whatever the organism studied; row order is not kept.

Column: ijms-26-04077.nxml-Table_1-Objective
Genes (7): ACLY, ALDH7A1, DGAT2, FAS, PPARA, SCD, SLC5A2
